Gene lists read by software from the paper's tables and supplementary files (Rummagene). Names were converted to human gene symbols, whatever the organism studied; row order is not kept.

Genes (5): GRM6 NYX CACNA1F TRPM1 LRIT3
Column: iovs-65-6-35_s002.xlsx-PMID_with_hyperlink-Unnamed_1; iovs-65-6-35_s002.xlsx-PMID-original-Unnamed_1

Paper: PMC11204054
